Paper: PMC13701728
Source: Rummagene, which extracts columns of genes from supplementary tables. Genes are given as human symbols even where the study used another organism, and not in the table's order.

Column: v1.xml-Table_2-Gene
Genes (13): BAX BCL2 CASP3 CAT CUL3 GCLC GCLM GPX4 HMOX1 KEAP1 NFE2L2 NQO1 SOD2
